Paper: PMC9233006
Gene lists read by software from the paper's tables and supplementary files (Rummagene). Names were converted to human gene symbols, whatever the organism studied; row order is not kept.

Column: NIHMS1791504-supplement-Supplementary_tables.xlsx-SupTb1-Unnamed_1; NIHMS1791504-supplement-Supplementary_tables.xlsx-SupTb3-Unnamed_1
Caption: cis-regulated brain protein levels were associated with PTSD at FDR p <0.05 (Figure 2, **Supplementary Table 1**)
Genes (2169): AACS AADAT AAGAB AAK1 AAMDC AARS1 AARS2 ABAT ABCA5 ABCA8 ABCB6 ABCB8 ABCB9 ABCC1 ABCC4 ABCC8 ABCF3 ABCG1 ABCG2 ABHD10 ABHD11 ABHD12 ABHD6 ABI2 ABL1 ACAA1 ACAA2 ACAD8 ACAD9 ACADM ACADS ACADSB ACADVL ACAP2 ACAT2 ACBD5 ACE ACO1 ACOT1 ACOT11 ACOT13 ACOT2 ACOT4 ACOT7 ACOT8 ACOX1 ACOX3 ACP1 ACP6 ACSF2 ACSF3 ACSL1 ACSL6 ACSS1 ACSS3 ACTN1 ACTN2 ACTR1B ACY3 ACYP1 ADA ADAM10 ADAM9 ADCK1 ADCY3 ADCY9 ADD1 ADD3 ADGRG1 ADH1B ADH5 ADHFE1 ADI1 ADIRF ADK ADO ADPGK ADPRHL1 ADRA1A ADSL ADSS1 ADSS2 AFDN AFG1L AGA AGFG2 AGL AGPAT4 AGPAT5 AGPS AGRN AGT AGTPBP1 AHNAK2 AHSG AIFM3 AIP AK3 AK4 AK5 AKAP10 AKAP12 AKAP19 AKAP8 AKR1A1 AKR1B1 AKR1C1 AKR1C3 AKR7A2 AKR7A3 AKT1 AKT3 ALAD ALCAM ALDH16A1 ALDH1A3 ALDH1B1 ALDH1L1 ALDH2 ALDH4A1 ALDH5A1 ALDH6A1 ALDH7A1 ALDH9A1 ALG1 ALG11 ALG2 ALG5 ALG8 ALKBH4 ALKBH7 ALPL AMACR AMIGO1 AMPD2 AMPD3 AMPH AMZ2 ANGEL1 ANKLE2 ANKMY2 ANKRD16 ANKRD27 ANKRD29 ANO3 ANO5 ANO6 ANPEP ANXA11 ANXA2 ANXA3 ANXA4 ANXA5 ANXA6 AP2A2 AP3B1 AP3D1 AP4E1 AP5M1 APIP APMAP APOH APOL2 APPL1 APPL2 APRT ARAP2 ARB2A ARF4 ARFGEF2 ARFRP1 ARHGAP1 ARHGAP12 ARHGAP21 ARHGAP22 ARHGAP25 ARHGAP44 ARHGEF10 ARHGEF25 ARHGEF37 ARL10 ARL2BP ARL3 ARL6IP5 ARMC10 ARMC9 ARNT2 ARPIN ARSA ARSB ART3 ARVCF AS3MT ASAH1 ASAP2 ASAP3 ASL ASNS ASPH ASPHD1 ASRGL1 ASS1 ATAD3A ATE1 ATG2B ATG4B ATG7 ATIC ATL3 ATOX1 ATP13A1 ATP13A2 ATP1B3 ATP23 ATP5PO ATPAF2 ATXN3 AUH AVEN B3GAT3 B3GLCT BAG5 BAIAP3 BBOX1 BCAN BCAT1 BCKDHA BCKDHB BCL2L13 BCR BCS1L BDH1 BDH2 BET1L BHMT BID BKGD BLMH BLOC1S2 BLTP1 BLTP3A BLTP3B BLVRA BLVRB BMERB1 BMPR2 BNIP1 BNIP3 BOLA1 BORCS5 BORCS7 BPGM BPHL BPNT1 BRSK2 BTD C15orf40 C19orf12 C19orf53 C1QBP C1QTNF4 C2CD2 C2CD2L C2orf69 C2orf72 C2orf76 C3orf18 C5orf22 CA14 CA4 CA8 CAB39L CACNA2D2 CACNA2D3 CACNB3 CADPS CADPS2 CALB2 CALCOCO1 CALU CAMK1G CAMK2D CAMK2G CAMKK1 CAMKK2 CAMLG CAND1 CAND2 CANX CAP2 CAPG CAPN1 CAPN2 CAPN5 CAPN7 CARHSP1 CARM1 CARMIL1 CARS1 CARS2 CARTPT CASP9 CAST CAT CBR1 CBR3 CBR4 CBS CCDC127 CCDC136 CCDC25 CCDC32 CCDC50 CCDC6 CCDC8 CCDC88A CCDC90B CCDC91 CCDC92 CCDC93 CCM2 CCP110 CCRL2 CCS CCZ1B CD109 CD200 CD274 CD2AP CD38 CD53 CD82 CDA CDC16 CDC37L1 CDC42BPA CDC42BPB CDH13 CDH19 CDH6 CDK18 CDS1 CDS2 CEBPZOS CEMIP2 CENPV CEP41 CERS1 CERS4 CES1 CFAP410 CFDP1 CFHR1 CFL1 CFL2 CGGBP1 CHCHD2 CHCHD6 CHGB CHI3L1 CHKB CHL1 CHMP1A CHMP3 CHMP4A CHMP7 CHN1 CHORDC1 CIAPIN1 CISD1 CISD2 CKMT1B CLASP1 CLASP2 CLCC1 CLEC3B CLGN CLINT1 CLIP2 CLN5 CLPP CLYBL CMBL CMC2 CMPK1 CMTM4 CNDP2 CNNM2 CNPY2 CNPY4 CNTN2 CNTN5 CNTNAP3 COA1 COA4 COA6 COA7 COG6 COG7 COL18A1 COL23A1 COLGALT2 COMT COMTD1 COPS7B COQ10A COQ3 COQ5 COQ6 COQ7 COQ8A COQ8B COQ9 CORO1C CORO2A CORO7 COX11 COX15 COX17 COX20 COX7A1 COX7A2L CPD CPM CPNE1 CPNE3 CPNE4 CPNE7 CPNE8 CPOX CPPED1 CPS1 CPT1A CPT1C CPT2 CPVL CRABP1 CRAT CRELD2 CRK CRLF3 CROCC CRPPA CRTAC1 CRYAB CRYBG3 CRYL1 CRYM CRYZ CRYZL1 CS CSDC2 CSE1L CSPG4 CSRP2 CST3 CSTB CTBS CTH CTNNAL1 CTNND1 CTPS1 CTSA CTSB CTSD CTSF CTSH CTSZ CTU2 CUL1 CUL4A CUL5 CUL9 CWC22 CWC27 CWF19L1 CXADR CYB561 CYB5A CYB5R1 CYB5R2 CYB5R3 CYBC1 CYBRD1 CYP4F11 CYP4X1 CYP7B1 CYSTM1 CZIB D2HGDH DAAM1 DAB2IP DAGLB DAP DARS2 DBNL DBR1 DBT DCAF6 DCAKD DCC DCK DCPH1 DCPS DCUN1D1 DCUN1D2 DCXR DDAH1 DDHD1 DDI2 DDT DDTL DDX18 DDX42 DECR1 DECR2 DENND10 DENND2B DENND4C DENND5B DEPDC5 DEPTOR DGKA DGKB DGKE DGKG DGKQ DGLUCY DGUOK DHCR7 DHODH DHRS1 DHRS4 DHRS4L2 DHRS7 DHRS7B DHTKD1 DHX36 DHX38 DIABLO DIAPH1 DIP2A DIP2B DIS3L2 DISP2 DLD DLG1 DLGAP2 DMAC2 DMAC2L DMXL1 DNAAF10 DNAH9 DNAJA4 DNAJB1 DNAJB4 DNAJC10 DNAJC11 DNAJC13 DNAJC30 DNAJC8 DNAJC9 DNAL1 DNLZ DNM1 DNM3 DNPH1 DOC2A DOCK4 DOCK6 DOCK7 DOCK9 DPAGT1 DPCD DPH1 DPH5 DPP10 DPP3 DPP6 DPP7 DPY19L1 DPY30 DPYSL4 DPYSL5 DSTYK DTD1 DTNB DTYMK DUS2 DUSP19 DUSP22 DUSP23 DUSP3 DUT DYNC2H1 DYSF EARS2 ECE1 ECH1 ECHS1 ECI1 ECI2 ECM1 EEF1AKMT1 EEFSEC EEPD1 EFEMP1 EFHD2 EFL1 EFNA3 EFR3A EGFR EHD1 EHD4 EHHADH EIF2A EIF2AK4 EIF2B3 EIF2B5 EIF3C EIF3D EIF4E3 EIF6 ELAC2 ELAPOR1 ELAVL2 ELMOD1 ELP1 ELP2 ELP3 EMB EMC1 EMILIN2 EML1 EML2 EML4 ENDOD1 ENDOG ENO1 ENPEP ENPP4 ENPP6 ENTPD2 ENTPD3 EOGT EPB41 EPB41L2 EPB41L5 EPDR1 EPG5 EPHB2 EPHX1 EPHX2 EPHX4 EPM2A EPS8L2 ERAP1 ERC1 ERCC2 ERICH3 ERICH5 ERLIN1 ERO1A ERP29 ESD ESYT1 ESYT2 ETFA ETFB ETFDH ETFRF1 ETHE1 ETNPPL EXD2 EXOC2 EXOC6 EXOC6B EXOG FAAH FABP1 FABP3 FABP6 FABP7 FAH FAHD1 FAHD2B FAIM FAIM2 FAM114A2 FAM120B FAM131B FAM151B FAM162B FAM171A1 FAM177A1 FAM185A FAM221A FAM234A FAM91A1 FARP1 FARP2 FARS2 FARSB FAS FASTKD4 FASTKD5 FBLN7 FBP1 FBXL18 FBXO22 FBXO3 FBXO38 FBXO6 FCHO2 FDPS FDX2 FDXR FECH FER FGD4 FGGY FHIP2B FILIP1L FKBP15 FKBP1A FLAD1 FLCN FLNB FLNC FLOT2 FMNL1 FN3K FN3KRP FNBP1 FNDC3A FOCAD FOLH1 FOXRED1 FPGT FRRS1L FSCN1 FSD1 FSD1L FTO FTSJ3 FUCA2 FUT8 FXN FYCO1 G6PC3 GAA GAK GALC GALK2 GALM GALNT16 GALT GAMT GAN GANAB GARS1 GART GAS2L1 GATD1 GATD3 GBA2 GCAT GCDH GCLM GCSH GDA GDAP1 GDE1 GDI2 GDPD1 GDPGP1 GFER GFM1 GFM2 GFRA1 GFUS GGA3 GGCT GGH GGPS1 GIMAP1 GIMAP4 GIPC1 GIT2 GLB1 GLDC GLIPR2 GLO1 GLOD4 GLRX GLRX3 GLRX5 GLS GLUD1 GM2A GMFB GMPPB GMPR GMPS GNA12 GNAQ GNAZ GNB1L GNG8 GNL3 GNPAT GNPDA1 GNPTG GNS GOLGA3 GOPC GOSR2 GOT2 GPAT3 GPC5 GPD1L GPD2 GPN1 GPN2 GPNMB GPR180 GPRIN3 GPSM1 GPT GPX1 GPX4 GRAMD2B GREM2 GRHPR GRID1 GRIN2C GRK5 GRN GRWD1 GSDMD GSDME GSKIP GSPT1 GSS GSTM1 GSTM2 GSTM3 GSTM4 GSTM5 GSTO1 GSTP1 GSTT2 GSTT2B GSTZ1 GTPBP10 GUCY1A1 GUF1 GUK1 GYS1 H1-0 H6PD HAAO HACD2 HACD3 HACE1 HACL2 HADH HAGH HARS1 HARS2 HBG1 HBG2 HBS1L HCLS1 HDDC2 HDDC3 HDGF HDHD2 HDHD3 HDHD5 HEBP1 HEBP2 HEMK2 HEXB HEXD HGH1 HHATL HIBADH HIBCH HID1 HIKESHI HINT1 HINT2 HINT3 HLCS HMBS HMGCL HMGCLL1 HMGN1 HNMT HOMER2 HP HPCA HPCAL4 HRAS HS1BP3 HSCB HSD17B11 HSD17B12 HSD17B4 HSD17B7 HSDL2 HSP90AB1 HSP90B1 HSPA12A HSPA13 HTATIP2 HTR1A HTT HYI HYPK IAH1 IBA57 ICA1L IDH1 IDH2 IDH3A IDNK IDUA IFI16 IFI30 IFIT2 IFIT5 IFT27 IGFBP2 IGFBP7 IGLON5 IGSF21 IMMT IMPA1 IMPACT INPP1 INPP4A INPP4B INPP5A INPP5D INPP5E IQCB1 IQGAP1 IQSEC1 IQSEC3 IRAG1 ISCU ISLR ISLR2 ISOC1 ISOC2 IST1 ISYNA1 ITGA1 ITGA2 ITGA6 ITGAM ITGB4 ITM2C ITPA ITPR1 ITPR2 IVD JAKMIP1 JAKMIP3 JAM2 JMJD7 JUP KALRN KANK3 KATNAL1 KBTBD3 KCNAB2 KCNIP3 KCNJ10 KCNJ9 KCTD10 KCTD21 KCTD5 KCTD8 KDELR1 KDSR KHDRBS2 KHK KIAA0513 KIAA0930 KIAA1549 KIF13B KIF21B KIF2A KIF5B KIFBP KLHDC9 KLHL3 KRR1 KYAT1 KYAT3 L2HGDH L3HYPDH LACTB LACTB2 LAMB1 LAMC1 LAMTOR4 LANCL1 LANCL2 LAP3 LARS1 LARS2 LCLAT1 LCMT1 LDAH LETMD1 LGALS3 LGALS8 LGALS9 LGMN LHFPL2 LHPP LIAS LIG3 LIME1 LIMK1 LIMS1 LIN7A LIPT2 LLGL1 LMAN1 LMAN2 LMAN2L LMBRD1 LMCD1 LMO7 LMOD1 LMTK1 LNPEP LNPK LOC400499 LONP1 LONRF2 LPA LPCAT1 LPCAT2 LPIN1 LRBA LRIG1 LRP1B LRP4 LRPAP1 LRPPRC LRRC20 LRRC40 LRRC47 LRRC57 LRRC8A LRRC8B LRRC8C LRRFIP1 LRRK1 LRRK2 LSG1 LSM6 LSP1 LSS LTA4H LUZP1 LXN LY6H LYN LYPLAL1 LYRM2 LYRM4 LYRM9 LYSMD1 LYSMD2 LYZ LZTFL1 MACF1 MACROD2 MACROH2A2 MADD MAN2B2 MAN2C1 MANF MAP1LC3A MAP1S MAP2K1 MAP2K2 MAP6 MAP7 MAPDA MAPK10 MAPK8IP1 MAPK8IP3 MAPRE1 MAPRE3 MBLAC1 MBLAC2 MCAT MCCC1 MCEE MCF2L MCTP1 MCUR1 MDH2 MDP1 ME1 ME2 ME3 MEAK7 MECR MEGF9 MELTF MERTK MESD METTL13 METTL26 MFF MFSD11 MGARP MGLL MGMT MGST1 MICAL1 MICAL3 MICU1 MIF MIMS2 MIPEP MISO1 MIX23 MKRN1 MKRN2 MLEC MLF1 MLIP MLYCD MMAA MMAB MMS19 MMUT MNDA MOBP MOCS1 MOCS2 MOGS MON1A MON1B MOXD1 MPI MPP3 MPP7 MPST MPZ MPZL1 MRAS MRE11 MRGPRF MRI1 MRM3 MRPL1 MRPL10 MRPL9 MRPS27 MRPS31 MSMO1 MSTO1 MT1E MT1G MTAP MTARC1 MTARC2 MTCH2 MTCL3 MTERF4 MTFMT MTFP1 MTHFD1 MTHFD1L MTHFD2L MTHFR MTHFS MTIF3 MTMR9 MTNAP1 MTPAP MTRF1L MTRR MTSS2 MTX3 MUL1 MVB12B MVD MX1 MXRA7 MYCBP MYDGF MYH14 MYH9 MYO18A MYO1B MYO5A MYO6 MYOF MYOM2 MYORG NAA80 NAAA NADK2 NAE1 NAGA NAGK NANS NAP1L4 NAP1L5 NAPA NAPB NAPRT NARS2 NASP NAV1 NAXD NAXE NCAM1 NCAM2 NCAN NCEH1 NCK1 NCKIPSD NCOA7 NDRG4 NDUFA6 NDUFAF1 NDUFAF2 NDUFAF5 NDUFAF8 NDUFB9 NDUFS1 NDUFS6 NECAB2 NEDD4L NEK1 NEK4 NEK9 NENF NES NEU3 NFU1 NFXL1 NGEF NHERF2 NHLRC2 NIBAN2 NID2 NIF3L1 NIPSNAP1 NIPSNAP2 NIPSNAP3B NIT1 NIT2 NKIRAS1 NLRX1 NME1 NME1-NME2 NME2 NME7 NMNAT3 NMRAL1 NMRK1 NOP56 NOP58 NOP9 NOPCHAP1 NOS1 NOSTRIN NPC1 NPEPPS NPM2 NPTXR NQO1 NQO2 NRBP2 NRIP2 NRP1 NSF NSUN2 NSUN4 NT5C NT5C1A NT5C2 NT5C3A NT5C3B NT5DC2 NT5DC3 NT5E NTM NTPCR NUAK1 NUB1 NUBP2 NUBPL NUCB2 NUDC NUDCD1 NUDCD2 NUDCD3 NUDT12 NUDT14 NUDT15 NUDT16 NUDT19 NUDT2 NUDT3 NUDT5 NUDT6 NUDT8 NUMB NUP210 NXN NYAP2 ODR4 OGFOD2 OGFR OLA1 OMG OPA1 OPALIN OPLAH OPTN ORAI2 ORC4 OSBP2 OSBPL11 OSBPL8 OSCP1 OSGEP OSTM1 OXLD1 OXNAD1 OXSR1 P2RX7 P4HB PAAF1 PACS1 PACSIN1 PACSIN2 PACSIN3 PADI2 PAFAH1B2 PAG1 PAICS PAK1 PAK4 PALM PAM16 PANK2 PANK4 PANX1 PAPLN PARL PARP1 PARP10 PARS2 PAWR PBLD PBXIP1 PCBD1 PCK2 PCM1 PCMT1 PCNT PCP4L1 PCYOX1 PCYOX1L PCYT1A PDCD6IP PDE12 PDE1A PDE1B PDE2A PDE4B PDE4C PDF PDHB PDIA3 PDIA4 PDK1 PDK2 PDLIM2 PDLIM4 PDLIM5 PDXDC1 PDXK PEBP1 PENK PEPD PEX6 PFAS PFKL PFKM PFKP PGAM2 PGAM5 PGD PGM1 PGM2 PGM2L1 PGM3 PGP PGS1 PHACTR4 PHGDH PHLDA3 PHYHD1 PHYHIP PHYKPL PI16 PICK1 PIGBOS1 PIH1D1 PIK3CD PIK3IP1 PIN1 PIP4K2A PIP4K2C PIP5K1B PIP5KL1 PISD PITPNC1 PITRM1 PLA2G4C PLCB1 PLCB3 PLCD1 PLCD3 PLCG1 PLCH1 PLCL1 PLCXD3 PLD1 PLD2 PLEKHA1 PLEKHA2 PLEKHA6 PLEKHB1 PLEKHF2 PLEKHG5 PLEKHM2 PLGRKT PLIN3 PLIN4 PLPP3 PLPP6 PLS1 PLSCR1 PLSCR4 PLTP PLXNA1 PLXNA2 PLXNB2 PLXND1 PML PMM2 PMPCB PNKD PNMA2 PNMA8B PNOC PNP PNPLA7 PNPO PNPT1 POGLUT1 POGLUT3 POMGNT2 PON1 PON2 PON3 POR PPA1 PPA2 PPAT PPCDC PPFIA2 PPFIA4 PPFIBP1 PPID PPIE PPIH PPIL1 PPIL3 PPL PPM1A PPM1E PPM1F PPM1J PPOX PPP1R12C PPP1R14C PPP1R16A PPP1R21 PPP1R3G PPP2R2A PPP2R5A PPP2R5B PPP2R5C PPP3CC PPTC7 PRDX1 PRDX3 PRDX5 PREP PREX1 PREX2 PRKAR2A PRKCA PRKCB PRKCD PRKG1 PRKN PRODH PRPSAP1 PRPSAP2 PRTFDC1 PSAT1 PSEN1 PSMB4 PSMD5 PSMD9 PSMF1 PSMG1 PSPH PTER PTGDR2 PTGES PTGES2 PTGFRN PTGR1 PTGR2 PTGR3 PTK2B PTMS PTPA PTPMT1 PTPN1 PTPN11 PTPN18 PTPN4 PTPRA PTPRJ PTPRN2 PTRH1 PUSL1 PVR PXK PYCR3 PYGB PYGM PYROXD1 QDPR QNG1 QPCT QPRT QRSL1 QTMAN QTRT2 RAB15 RAB18 RAB23 RAB24 RAB27B RAB29 RAB31 RAB37 RAB39A RAB3B RAB3C RAB3D RAB3GAP2 RAB3IP RAB40C RAB4B RAB5A RAB5C RAB8B RABEP1 RABEP2 RABEPK RABGGTA RAD23B RAF1 RANBP6 RAP1GAP RAP1GAP2 RAPGEF2 RAPGEF3 RAPH1 RARRES2 RARS1 RASA1 RASA2 RASA4B RASAL1 RASGRF1 RASGRP1 RBBP9 RBP1 RCAN1 RCHY1 RCN1 RCN2 RCSD1 RDH11 RDH13 RECQL REEP6 RELCH RELL1 REPS1 RETREG1 RETREG2 RETSAT REXO2 RFK RFT1 RGS12 RGS6 RHBDF1 RHOQ RHOT2 RHPN2 RIC8A RIDA RIGI RIMOC1 RIMS3 RIN1 RINT1 RIOX1 RIOX2 RIPK2 RIPOR1 RIT2 RLBP1 RMC1 RMDN1 RMDN2 RMDN3 RMND1 RNASE1 RNF123 RNF141 RNF2 RNH1 RNPEP ROBO1 ROCK2 ROGDI RPA1 RPA2 RPAP1 RPE RPL13 RPL14 RRAS RRAS2 RRM1 RRM2B RSU1 RTCA RTF2 RTN1 RTN4 RUFY1 RUSC2 RUVBL1 RWDD1 S100A1 S100A13 S100A4 S100B SAA1 SAA2-SAA4 SACM1L SAMD4A SAMHD1 SAMM50 SARDH SARM1 SARS1 SARS2 SART1 SART3 SAT2 SBF1 SBF2 SCAMP1 SCAMP2 SCAMP5 SCCPDH SCFD1 SCFD2 SCGN SCIN SCLY SCP2 SCRG1 SCRN1 SCRN2 SCRN3 SCYL1 SDC3 SDHA SDHAF3 SDHAF4 SDR39U1 SDSL SEC14L2 SEC23B SEC23IP SEC24C SELENBP1 SELENOO SEMA4D SENP8 SEPTIN3 SEPTIN4 SEPTIN9 SERAC1 SERGEF SERPINB1 SERPINB8 SERPINB9 SERPINF1 SESTD1 SFXN1 SFXN3 SFXN4 SFXN5 SGCD SGIP1 SGSH SGTB SH3BGRL2 SH3BGRL3 SH3D19 SH3GL2 SH3PXD2B SHB SHC3 SHD SHMT1 SHPK SIDT1 SIK3 SIRAL1 SIRPA SIRT3 SKIC3 SKIC8 SLC12A6 SLC14A1 SLC15A2 SLC16A1 SLC16A7 SLC17A6 SLC17A7 SLC19A1 SLC1A4 SLC20A2 SLC22A23 SLC22A5 SLC24A2 SLC24A4 SLC25A10 SLC25A12 SLC25A13 SLC25A15 SLC25A19 SLC25A22 SLC25A24 SLC25A27 SLC25A29 SLC25A31 SLC25A32 SLC25A40 SLC2A11 SLC2A12 SLC2A13 SLC2A5 SLC2A8 SLC30A9 SLC33A1 SLC38A3 SLC39A12 SLC39A6 SLC41A3 SLC44A2 SLC4A8 SLC5A6 SLC66A2 SLC67A1 SLC6A12 SLC6A17 SLC6A7 SLC7A11 SLC7A5 SLC7A6 SLC7A6OS SLC7A8 SLC8A1 SLCO1C1 SLK SMCHD1 SMCR8 SMG6 SMIM12 SMIM8 SMN1 SMPD3 SMUG1 SMYD5 SNAP47 SNAP91 SNCG SND1 SNF8 SNPH SNRPE SNUPN SNX1 SNX15 SNX16 SNX19 SNX25 SNX27 SNX32 SNX5 SNX6 SOAT1 SOD3 SORBS3 SORCS1 SORCS2 SORD SPAG7 SPARCL1 SPATA20 SPR SPRYD4 SPTB SQOR SRA1 SRGAP3 SRI SRPK1 SRR SRSF9 SRXN1 SSBP1 SSH1 SSTR2 STAM2 STAMBPL1 STARD5 STAT6 STAU1 STBD1 STEAP2 STIM1 STING1 STK10 STK24 STK39 STMN4 STOM STON2 STRN STUM STX16 STX17 STX1A STX1B STX2 STX4 STX6 STX7 STX8 STXBP5 STXBP5L STXBP6 SUCLG1 SUCLG2 SULT1A1 SULT1A2 SUMF2 SURF1 SUSD2 SUSD5 SV2C SVIP SWAP70 SYK SYN3 SYNE1 SYNJ1 SYNJ2 SYNM SYNPO2 SYNPR SYTL2 TAB1 TAC1 TACC2 TAGLN3 TAMM41 TANGO2 TAOK3 TAPT1 TARS1 TARS3 TATDN1 TATDN3 TAX1BP1 TAX1BP3 TBC1D1 TBC1D13 TBC1D15 TBC1D22A TBC1D4 TBC1D5 TBC1D9B TBCA TBCB TBCC TBCD TCP11L1 TDRD7 TDRKH TECPR1 TECPR2 TERF2IP TESC TEX264 TF TFAM TFB1M TFG TGM2 TGOLN2 THAP4 THBS4 THEM4 THEMIS THG1L THNSL1 THNSL2 THOP1 THRAP3 THSD7A THTPA THUMPD1 THUMPD3 TIAM2 TIGAR TIMCC TIMM21 TIMM44 TIMM9 TIMMDC1 TIPRL TK2 TKT TLN2 TM7SF2 TMA16 TMA7 TMCC2 TMED5 TMED8 TMEM109 TMEM119 TMEM120A TMEM120B TMEM132A TMEM132E TMEM163 TMEM177 TMEM230 TMEM231 TMEM245 TMEM25 TMEM33 TMEM38A TMEM43 TMEM51 TMEM65 TMEM68 TMEM70 TMEM94 TMEM97 TMTC4 TNC TNFAIP2 TNS3 TOM1 TOM1L2 TOMM70 TOR1A TOR1AIP2 TP53I3 TPBG TPD52 TPD52L1 TPD52L2 TPMT TPP1 TPP2 TPPP TPPP3 TPRG1L TRAF2 TRAF3 TRAF6 TRAP1 TRAPPC4 TRAPPC5 TREX1 TRIM2 TRIM25 TRIM4 TRIM65 TRMT11 TRMT61B TRMU TRNT1 TRPM2 TRPM3 TRPM4 TRPT1 TRPV2 TRUB1 TSFM TSLIG3C TSPAN14 TSPAN15 TSPAN2 TSPAN4 TSPAN8 TSPAN9 TSPO TST TSTD1 TTC19 TTC38 TTC39B TTC5 TTLL12 TTPAL TTYH3 TUB TUBA4A TUBA8 TUBGCP4 TUBGCP6 TWF2 TXN TXNDC17 TXNDC5 TXNL4A TXNRD1 TYK2 TYMP TYW5 U2AF2 UAP1L1 UBA2 UBA6 UBAP2 UBE2F UBE2V1 UBE3B UBE3C UBQLN4 UBXN2B UCHL3 UCKL1 UFL1 UFSP2 UGDH UGGT1 ULK3 UMAD1 UMPS UNC13C UNC45A UNG UPF3A UQCC1 UQCC6 UQCR10 UROS USO1 USP14 USP15 USP47 USP8 UVRAG VAC14 VAMP1 VAPB VASN VAT1 VAT1L VIPAS39 VKORC1 VPS13A VPS13C VPS36 VPS37C VPS4A VPS50 VSTM2A VTA1 VTI1B VWA5A VWA5B2 VWA8 WARS1 WARS2 WASHC2C WASHC4 WBP2 WDFY1 WDR1 WDR17 WDR41 WDR45B WDR47 WDR6 WDR91 WDSUB1 WFS1 WIPF1 WIPF3 WIPI1 WIPI2 WRNIP1 WWOX WWP2 XPNPEP3 XRCC1 XRCC4 XYLB YARS2 YEATS4 YOD1 ZC2HC1A ZC3HAV1 ZDHHC20 ZFYVE1 ZMPSTE24 ZNF622

Column: NIHMS1791504-supplement-Supplementary_tables.xlsx-SupTb2-Unnamed_1
Caption: cis-regulated brain protein levels were associated with PTSD at FDR p <0.05 (Figure 2, **Supplementary Table 1**)
Genes (13): CDC42BPB CTNND1 EXOC6 INPP4A KHK KIF2A KYAT3 LMOD1 MAPRE3 NCK1 PLCG1 RAB27B TSFM

Column: NIHMS1791504-supplement-Supplementary_tables.xlsx-SupTb4-Unnamed_1
Caption: cis-regulated brain protein levels were associated with PTSD at FDR p <0.05 (Figure 2, **Supplementary Table 1**)
Genes (42): ADHFE1 ANKHD1-EIF4EBP3 ARL17A ATP23 B4GALNT1 B4GAT1 BIN3 C8orf58 CD40 CDC14B CDH22 CEP57 COX7A1 DPYSL5 EEF1AKMT3 GATB GPX1 HS6ST1 KANSL1 KCNK3 KYAT3 LRRC37A2 MTMR2 MYH3 NPAT NUP85 ORC4 PDLIM2 PGAP2 PLEKHM1 RBL2 RBM6 RELT RNF123 SERGEF SLC35F6 TRAF3 TSFM U2AF1L4 VRK1 WDR55 WNT3

Column: NIHMS1791504-supplement-Supplementary_tables.xlsx-SupTb5-Unnamed_1; NIHMS1791504-supplement-Supplementary_tables.xlsx-SubTb9-Unnamed_10
Caption: cis-regulated brain protein levels were associated with PTSD at FDR p <0.05 (Figure 2, **Supplementary Table 1**)
Genes (40): ARHGAP27 ATM ATP23 B3GLCT C8orf58 DPYSL5 ECPAS EEF1AKMT3 EPB41L2 EXOC6 FAM76B FHIP1A FMN2 FURIN ITGA3 KYAT3 LRRC37B MAPRE3 MAPT MARCHF5 MAU2 MRPS7 MST1R NCK1 NDUFA2 PCDH8 PCDHA2 PCDHA7 PDLIM2 RBL2 RBM6 RNF123 SAAL1 SDK1 SPEF1 TMEM220 TSFM UTP6 WNT2B ZMAT2

Column: NIHMS1791504-supplement-Supplementary_tables.xlsx-SubTb9-Unnamed_1; nihms-1791504.nxml--Discovery_PWAS; nihms-1791504.nxml--Gene
Caption: cis-regulated brain protein levels were associated with PTSD at FDR p <0.05 (Figure 2, **Supplementary Table 1**)
Genes (11): CDC42BPB CTNND1 EXOC6 INPP4A KHK KYAT3 LMOD1 NCK1 PLCG1 RAB27B TSFM

Column: NIHMS1791504-supplement-Supplementary_tables.xlsx-SubTb9-Unnamed_7
Caption: cis-regulated brain protein levels were associated with PTSD at FDR p <0.05 (Figure 2, **Supplementary Table 1**)
Genes (42): ADHFE1 ANKHD1-EIF4EBP3 ARL17A ATP23 B4GALNT1 BIN3 C8orf58 CD40 CDC14B CDH22 CEP57 COX7A1 DPYSL5 EEF1AKMT3 GATB GPX1 HS6ST1 KANSL1 KCNK3 KYAT3 LRRC37A2 MTMR2 MYH3 NPAT NUP85 ORC4 PDLIM2 PGAP2 PLEKHM1 RBL2 RBM6 RELT RNF123 SERGEF SLC35F6 TBC1D7 TRAF3 TSFM U2AF1L4 VRK1 WDR55 WNT3

Column: NIHMS1791504-supplement-Supplementary_tables.xlsx-SubTb10-Unnamed_1
Caption: cis-regulated brain protein levels were associated with PTSD at FDR p <0.05 (Figure 2, **Supplementary Table 1**)
Genes (17): ARL17A ELFN1 GDF1 GJC1 LRRC37A LRRC37A2 MAPT MST1R NDUFAF3 NRG2 PCDHA9 PLEKHM1 RBM6 RNF123 TRAIP ZHX3 ZSWIM6

Column: NIHMS1791504-supplement-Supplementary_tables.xlsx-SubTb10-Unnamed_8
Caption: cis-regulated brain protein levels were associated with PTSD at FDR p <0.05 (Figure 2, **Supplementary Table 1**)
Genes (5): ARL17A LRRC37A2 PLEKHM1 RBM6 RNF123

Column: NIHMS1791504-supplement-Supplementary_tables.xlsx-SubTb12-Supplementary_table_12_Comparing_our_discovery_PWAS_of_PTSD_findings_with_Girgenti_et_al_s_TWAS_of_PTSD_findings
Caption: cis-regulated brain protein levels were associated with PTSD at FDR p <0.05 (Figure 2, **Supplementary Table 1**)
Genes (50): ADAM11 ARHGAP27 ARL17A CRHR1 CRLF1 DDX49 ELFN1 FSCN2 GDF1 GJC1 GOSR2 HEXIM1 HEXIM2 HPR IMPDH2 INKA1 LRRC37A LRRC37A2 MAPK1IP1L MAPT MON1A MPV17L2 MST1 MST1R NDUFAF3 NPRL2 NRG2 OVOL1 PCDHA5 PCDHA9 PCDHGB2 PLCD3 PLEKHM1 PSMG3 RBM6 RNF123 SEMA3F SLC35A4 SLC35G2 SPPL2C TCTA TRAIP TUSC2 UBA7 WDR55 WNT3 WNT9B ZHX3 ZNG1F ZSWIM6

Column: NIHMS1791504-supplement-Supplementary_tables.xlsx-SubTb12-Unnamed_1
Caption: cis-regulated brain protein levels were associated with PTSD at FDR p <0.05 (Figure 2, **Supplementary Table 1**)
Genes (51): ADAM11 ARHGAP27 ARL17A CRHR1 CRLF1 DDX49 ELFN1 FSCN2 GDF1 GJC1 GOSR2 HEXIM1 HEXIM2 HPR IMPDH2 INKA1 LRRC37A LRRC37A2 MAPK1IP1L MAPT MON1A MPV17L2 MST1 MST1R NDUFAF3 NPRL2 NRG2 OVOL1 PCDHA5 PCDHA9 PCDHGB2 PLCD3 PLEKHM1 PSMG3 QARS1 RBM6 RNF123 SEMA3F SLC35A4 SLC35G2 SPPL2C TCTA TRAIP TUSC2 UBA7 WDR55 WNT3 WNT9B ZHX3 ZNG1F ZSWIM6
